Paper: PMC7729193
Source: Rummagene, which extracts columns of genes from supplementary tables. Genes are given as human symbols even where the study used another organism, and not in the table's order.

Column: Table_5.XLSX-pheatmap_reorder-id
Caption: Results of the 269 differentially expressed genes, and marked the key genes in the file with red font  Click here for additional data file
Genes (284): GJC2, GALNT10, SKAP2, PLEKHG3, APOL2, NIPSNAP2, SRR, ZNF444, SRD5A1, IL36RN, SCN3A, MTG1, AKAP11, DRD1, RFX7, ZC3H7B, TRIM33, EHD1, KANK3, CLXN, FOXI1, TIMP3, PSPN, FAM149B1, TFAP2A, TMEM143, RAB40B, PTPRN2, PRPF6, APAF1, EXOC3, FGF18, ZNF205, B3GNT2, GIT2, DGKB, PACS1, ALDH1A2, REXO4, TPM2, MOBP, PHKA1, AFG2B, KRT15, PTMA, EIF5B, HMGN4, IL4, ICMT, NUP160, NPAS2, PECAM1, MYLK3, EXTL1, LTBP1, ASIP, FDXR, DEDD, HPCAL1, INPP4A, GYPA, IGFBP7, OCLN, KCNAB1, SMARCD2, DNAJB2, HLA-DRB4, GPR137, GLS, TBL1XR1, TSEN2, KIF1C, CD164, GPLD1, ZWILCH, DES, NTRK2, CAMK1G, TCAP, AKR1C4, CHAF1A, TFEB, ZNF408, TRA2B, SLC17A2, RRBP1, HAUS2, FASTK, MCTP1, YWHAZ, EIF5A2, PRDX3, QPCTL, B4GALT6, REL, TNFAIP2, PTK6, CXCL11, DLEC1, MKI67, UCP1, APC, DNAJB9, ADCY9, HRH1, WDFY3, NLRP3, DKKL1, WHR1, EEF1D, MIPEP, FHL1, PPIL2, PRKAR1A, PAPPA, WBP11, RIPOR2, TF, INTS1, GNB5, PCSK5, RHEB, HIPK1, TRO, WT1, CXCR6, KBTBD4, TENT5C, UBE2N, ENC1, ARNT, RASAL2, NDE1, PIGQ, GABRA2, SLC16A5, OR2H1, OPA3, CEP76, S100A5, MINK1, HSD17B6, CDC42EP2, BAZ1A, XPO7, HBEGF, HSF2, BRF1, SLC25A15, F5, FRMD4A, RORB, RBM25, CDYL, CACNA2D1, CSPG4, SMR3B, PFKFB2, ZSCAN16, TP63, MAP2K1, ZNF460, RRAS, OBP2A, MYH11, AP1G2, PRR11, IL17B, LMF1, ATP2B1, ITGA3, CPM, ANKZF1, FRZB, AIF1, EFNA1, ARHGEF10, NOC4L, PDE6D, CEP131, TK1, ARC, PML, NTN3, ATP6V1G2, ADH5, PRKAR2B, LUC7L3, KHK, ZGPAT, EIF1AX, MAFB, SMG5, ZNF783, PEG3, H2AZ2, TBX1, TRIM17, CCHCR1, PIBF1, TSSC4, MTHFR, DZIP1, WNT8B, FOXE1, ANGPT4, BACE2, SIL1, BLZF1, NCF1, CAP2, LZTS1, RET, GATM, MAT2A, UBE2H, CFDP1, PDE10A, CAPN3, PGK1, PPP3CA, MYCN, WDR62, RBL1, GPR88, DNAH17, ZNF771, ZNF157, DOHH, NTSR1, GDE1, DHX57, PPFIBP1, FUT4, BMX, EDF1, NCOA1, TCIRG1, H2BC12L, DDX28, EID1, CERS4, USP34, SOX4, BTN3A3, RPL35A, HLA-DQB1, STAM2, DCTN4, RAP1GAP, LRP6, GOLPH3L, ACOT7, RRAGB, SPRED2, ASTN1, GCAT, WARS1, SMIM8, PTPN12, CDKN1C, HMGB1, TPD52, PIAS4, NUP188, SLAMF7, PIDD1, RAPGEF3, GPR37, FAS, STAT6, PDPN, BUB1, MED13L, SORT1, TRMT1, SOX5, MCM5, FGA, GABRB3, ACSM3, PCBP2, NEK3, RIN3

Column: Table_4.XLSX-Sheet1-Column4
Caption: determined six key genes: ADCY9, IL4, PECAM1, PRKAR2B, BUB1, and NDE1 (Figures 5B,C and **Supplementary Table S4**)  10 methods to screen for hub genes  Click here for additional data file
Genes (31): TSSC4, STAT6, PPP3CA, CHAF1A, FGA, FUT4, HMGB1, RBL1, TP63, EIF5A2, RRAS, AIF1, ALDH1A2, DHX57, MYH11, CEP131, CDKN1C, MCM5, GNB5, NUP160, ZWILCH, TF, CEP76, SIL1, EIF5B, TBX1, DRD1, NLRP3, GPR37, PRPF6, CAP2

Column: Table_3.XLSX-PPI-top30-2-10zhongsuanfa-MCC
Caption: scores based on 10 methods to screen for hub genes in the PPI network (**Supplementary Table S3**)  Click here for additional data file
Genes (30): CXCL11, PECAM1, F5, HAUS2, IL4, GPR37, FGA, LTBP1, CEP76, EIF5B, TK1, RPL35A, MKI67, CHAF1A, PRKAR1A, NDE1, PRPF6, MCM5, RBM25, IGFBP7, CXCR6, TF, BUB1, TRA2B, ADCY9, PRKAR2B, GNB5, CEP131, PCBP2, WBP11

Column: Table_3.XLSX-PPI-top30-2-10zhongsuanfa-MNC
Caption: scores based on 10 methods to screen for hub genes in the PPI network (**Supplementary Table S3**)  Click here for additional data file
Genes (30): CEP76, CXCL11, PECAM1, MKI67, SIL1, PRKAR1A, BUB1, IL4, TK1, CHAF1A, F5, AIF1, ZWILCH, ADCY9, RPL35A, CXCR6, NLRP3, FGA, NDE1, PRKAR2B, TRA2B, EIF5A2, GNB5, CEP131, TF, PRPF6, RBM25, EIF5B, PCBP2, MCM5

Column: Table_3.XLSX-PPI-top30-2-10zhongsuanfa-Degree
Caption: scores based on 10 methods to screen for hub genes in the PPI network (**Supplementary Table S3**)  Click here for additional data file
Genes (30): WT1, PCBP2, NDE1, NCOA1, GNB5, MCM5, PRKAR1A, APC, PECAM1, PRKAR2B, MAP2K1, NTRK2, ADCY9, MKI67, EIF5B, H2AZ2, RBM25, FGA, PRPF6, BUB1, SIL1, TRA2B, CHAF1A, IL4, AIF1, PPP3CA, YWHAZ, TF, PML, RPL35A

Column: Table_3.XLSX-PPI-top30-2-10zhongsuanfa-EPC
Caption: scores based on 10 methods to screen for hub genes in the PPI network (**Supplementary Table S3**)  Click here for additional data file
Genes (30): WT1, PRKAR2B, PML, MKI67, CXCR6, TP63, PRKAR1A, NUP160, NDE1, CAP2, ADCY9, BUB1, IL4, MAP2K1, YWHAZ, PECAM1, RAPGEF3, H2AZ2, CEP76, FAS, PPP3CA, GPR37, CHAF1A, CXCL11, AIF1, MCM5, GNB5, NLRP3, HMGB1, ZWILCH

Column: Table_3.XLSX-PPI-top30-2-10zhongsuanfa-BottleNeck
Caption: scores based on 10 methods to screen for hub genes in the PPI network (**Supplementary Table S3**)  Click here for additional data file
Genes (30): MAP2K1, EIF1AX, HMGB1, RAPGEF3, WT1, CDKN1C, H2AZ2, FGA, PPP3CA, STAT6, EIF5B, PRPF6, NDE1, DHX57, MYCN, APC, PECAM1, YWHAZ, PML, MTHFR, WDR62, FAS, DRD1, ADCY9, BUB1, PRKAR2B, NCOA1, NTRK2, PGK1, IL4

Column: Table_3.XLSX-PPI-top30-2-10zhongsuanfa-EcCentricity
Caption: scores based on 10 methods to screen for hub genes in the PPI network (**Supplementary Table S3**)  Click here for additional data file
Genes (30): NUP160, CEP131, NLRP3, RAPGEF3, YWHAZ, STAT6, PPP3CA, PRKAR2B, PTPN12, PECAM1, HMGB1, FAS, REL, MYH11, HBEGF, PML, BUB1, MCM5, NDE1, CSPG4, RBL1, IL4, CEP76, TP63, ADCY9, ATP2B1, FUT4, AIF1, ALDH1A2, WT1

Column: Table_3.XLSX-PPI-top30-2-10zhongsuanfa-Closeness
Caption: scores based on 10 methods to screen for hub genes in the PPI network (**Supplementary Table S3**)  Click here for additional data file
Genes (30): FAS, PML, CXCR6, RRAS, YWHAZ, PPP3CA, AIF1, IL4, EIF5B, BUB1, H2AZ2, PRKAR1A, FUT4, HMGB1, RAPGEF3, NDE1, MCM5, MYH11, ALDH1A2, PECAM1, EIF1AX, PGK1, MKI67, MAP2K1, GNB5, PRKAR2B, CXCL11, WT1, ADCY9, TP63

Column: Table_3.XLSX-PPI-top30-2-10zhongsuanfa-Radiality
Caption: scores based on 10 methods to screen for hub genes in the PPI network (**Supplementary Table S3**)  Click here for additional data file
Genes (30): PRKAR2B, RBL1, NLRP3, TP63, NDE1, PML, STAT6, MKI67, MYH11, MAP2K1, BUB1, CXCL11, CEP76, ADCY9, ALDH1A2, YWHAZ, WT1, RAPGEF3, H2AZ2, PRKAR1A, CXCR6, PPP3CA, PECAM1, IL4, AIF1, HMGB1, PGK1, FAS, FUT4, EIF1AX

Column: Table_3.XLSX-PPI-top30-2-10zhongsuanfa-Betweenness
Caption: scores based on 10 methods to screen for hub genes in the PPI network (**Supplementary Table S3**)  Click here for additional data file
Genes (30): YWHAZ, H2AZ2, EIF1AX, BUB1, PECAM1, NTRK2, MKI67, TP63, STAT6, DRD1, IL4, WT1, PRKAR2B, NCOA1, EIF5B, APC, FGA, CDKN1C, RBL1, NDE1, ADCY9, TSSC4, MYH11, RRAS, TF, PML, PRKAR1A, PGK1, HMGB1, MAP2K1

Column: Table_3.XLSX-PPI-top30-2-10zhongsuanfa-Stress
Caption: scores based on 10 methods to screen for hub genes in the PPI network (**Supplementary Table S3**)  Click here for additional data file
Genes (30): TBX1, TP63, NTRK2, ALDH1A2, EIF1AX, PRKAR2B, PRKAR1A, NCOA1, H2AZ2, EIF5B, RBL1, DRD1, ADCY9, YWHAZ, PML, STAT6, PGK1, IL4, NDE1, FGA, HMGB1, PPP3CA, BUB1, APC, TSSC4, MKI67, DHX57, MAP2K1, PECAM1, WT1

Column: Table_3.XLSX-PPI-top30-2-10zhongsuanfa-DMNC
Caption: scores based on 10 methods to screen for hub genes in the PPI network (**Supplementary Table S3**)  Click here for additional data file
Genes (30): WBP11, RBM25, LTBP1, CEP76, CHAF1A, CAP2, GPR37, APC, PCBP2, EIF5B, HAUS2, LRP6, FRZB, FGA, PRPF6, TK1, WNT8B, CXCR6, MKI67, F5, HMGB1, NUP160, PPP3CA, NDE1, CEP131, TRA2B, GNB5, IGFBP7, TF, CXCL11

Column: Table_3.XLSX-PPI-top30-2-10zhongsuanfa-ClusteringCoefficient
Caption: scores based on 10 methods to screen for hub genes in the PPI network (**Supplementary Table S3**)  Click here for additional data file
Genes (30): WBP11, REXO4, IGFBP7, SRD5A1, CXCR6, GYPA, MAFB, CXCL11, WNT8B, CAP2, AKR1C4, IL36RN, HAUS2, TFEB, TK1, AKAP11, HRH1, ATP6V1G2, NPAS2, LTBP1, LMF1, LRP6, NUP188, LUC7L3, GPR37, FRZB, RORB, PSPN, DES, EEF1D
